Gene lists read by software from the paper's tables and supplementary files (Rummagene). Names were converted to human gene symbols, whatever the organism studied; row order is not kept.

Genes (23): ZDHHC5, ZDHHC2, ZDHHC4, ZDHHC22, ZDHHC13, ZDHHC8, ZDHHC18, ZDHHC9, ZDHHC17, ZDHHC15, ZDHHC23, ZDHHC7, ZDHHC12, ZDHHC20, ZDHHC11, ZDHHC14, ZDHHC19, ZDHHC24, ZDHHC16, ZDHHC3, ZDHHC21, ZDHHC1, ZDHHC6
Column: 11658_2025_Article_776.nxml-Table_2-ZDHHCs

Genes (9): ZDHHC6, ZDHHC17, ZDHHC18, ZDHHC2, ZDHHC15, ZDHHC5, ZDHHC7, ZDHHC3, ZDHHC8
Column: 11658_2025_Article_776.nxml-Table_4-Enzyme

Paper: PMC12355753
